Source: Rummagene, which extracts columns of genes from supplementary tables. Genes are given as human symbols even where the study used another organism, and not in the table's order.

Genes (1214): MIDEAS, ZBTB44, SOX17, ZNF592, ZNF229, TSLIG1, IKZF3, SMAD9, ZNF534, CTBP1, ZDBF2, ZNF280B, DDIT3, ZNF33B, HEY2, ZNF615, ETS2, ZKSCAN3, KLF15, ZBTB24, ZNF337, HBP1, ZNHIT1, MLLT10, CBX2, ZNF486, ZCCHC4, RLF, ZC3H10, ZC3H8, ZNF444, E2F7, PA2G4, ZNF480, ZNF354A, ZNF425, ZNF556, ZNF217, ARID3A, GABPB2, E2F6, ZNF18, ZFR, ZNF32, CBFA2T2, ARID4A, GATAD2B, ZFP91, ZDHHC14, ZFP14, ZNF799, EBF2, ZKSCAN8, ZNF326, TSHZ3, AATF, ZNF730, ZNF551, GTF2H4, ZNF675, ERG, ZNF253, GLIS2, ZNF85, ZNF260, ZNF532, HR, ZNF770, NR1D1, MEIS1, DMTF1, ZSCAN29, TULP4, FOXK2, ZNF266, ZNF689, ZNF251, RUNX1T1, CREB3L4, RAX2, ZFYVE16, ZNF654, SIX5, ZNF581, CBFA2T3, AFF4, REST, ZNF184, FOXN4, ZNF98, ZNF649, ZNF714, NPAS4, RCHY1, SALL2, ZNF772, ZNF407, ADNP, ZDHHC21, RFX7, NEUROG1, ZNF80, ZNF286A, TADA3, CREBBP, ZNF268, ZNF142, ZNF10, TAL1, SIN3A, ZNF843, ZFAT, ZNF234, ZNF213, MYNN, ZNF396, ZNF793, FOXJ3, IKZF5, ZNF44, KLF6, GTF2IRD2B, SCML1, BLZF1, HHEX, ZNF331, EOMES, ZNF845, BCLAF1, RB1, ZNF454, AEBP2, STRN3, CREB3L1, ZNF117, CERS6, PRDM2, ZBTB14, NFIL3, SCML4, ZBTB5, ZNF585A, ZNF169, TFIP11, RXRG, PRRX2, BAZ1B, ZNF646, TSC22D1, ZNF790, E2F4, ZNF671, ZNF432, ZNF202, ZNF133, ZNF821, ZNF382, ZNF530, MIER3, ZNF627, GTF2I, ZNF181, FOXR1, ZNF319, FOXM1, ZNF536, TGIF2, GATA3, ZNF224, THAP1, ZNF827, NR1I2, ZNF28, ZC4H2, FIZ1, ZNF135, AKNA, ZNF524, FOXO1, ZNF75D, ZBTB34, IRF5, NFRKB, ZNF445, ZNF383, ZNF433, ZNF92, ZRANB1, HOXC4, ZNF335, ZDHHC7, RBSN, ZNF713, ZDHHC5, FOXA3, ZNF670, LBX2, CREM, PML, KLF7, ZNF195, CIZ1, ZNF341, MSX1, REL, ZNF674, ZNF747, HNF1A, MIER2, ZNF616, CREB3L3, KLF16, ZNF395, ZNF436, NR1H4, ZNF618, ZSWIM4, CSRNP3, RORA, ZC3HAV1, ZNF691, ZMAT4, GATA5, ZNF626, ZNF138, NFATC4, ZGPAT, ZNHIT6, SP1, GATAD1, MXD1, ZNF776, SMAD5, ZDHHC11B, ZFP69B, ZSCAN12, PPARG, ZNF292, ZBTB3, SOX7, ESRRA, ZBTB41, NR6A1, ARNT, GON4L, MSL3, FOXS1, MIXL1, FOXP1, ASCL1, ZNF70, NR3C2, SOX30, ZDHHC20, MTF2, ZNF16, ZNF577, PHTF1, ZNF334, MECOM, SLC2A4RG, ZHX1, SCYL1, TP53, UTF1, ZBTB21, ZNF23, TFEC, PHF20, NFATC1, TCF25, ZNF586, ZNF835, ANKZF1, ZFP3, ZNF852, PFDN1, TRIM16, TRERF1, ZMYND19, ZBTB1, ZNF347, ZNF256, ZNF19, ZNF512B, NPAT, NR2E1, ZNF709, ZSCAN25, PLAGL2, ZFPL1, ZBTB6, ELK3, ZNF711, ZNF764, ZMYM3, ZNF350, ZNF225, ZFYVE19, ARHGAP35, HIC1, ZNF132, ELF2, SP5, SOX9, NRL, ZC3H12D, TEAD1, KDM1A, MSC, MESP2, ZNF318, SP100, TFAM, SMAD1, TFE3, ZSCAN20, ZNF511, FBXW7, ZNF687, ZNF48, CSRNP2, ZNF404, GABPB1, ZNF516, FOSL2, ZNF467, MNT, HMGB2, MYCN, TFCP2, GCFC2, ZSCAN9, ZNF77, ZNF311, GRHL1, ASH2L, ZSCAN18, ZNF74, PRKDC, BMPR1A, THRB, ZBTB7B, ZNF501, ZNF22, CEBPA, ZNF792, NFYA, PHF5A, ARX, ZNF608, ZNF808, NOTCH4, ZNF418, BHLHE22, HOMEZ, ZNF367, PGR, ZNF816, CARF, ZMYM2, RUNX3, ZNF528, ATAD2, USF2, FOXG1, ZNF250, ZNF146, ZNF638, ZIK1, TSHZ1, NR4A3, HIVEP1, ZFYVE27, ZNF519, ZBTB38, KDM5C, ZNF717, NOBOX, REXO4, ZNF280C, ZBTB4, MEIS2, FOXN3, ZNF624, SOX8, ZNF860, ZNF662, TAF13, TAF7, ZNF446, RC3H2, PCGF2, POU5F2, ZNF426, ZRANB3, CNBP, SNAI1, KLF13, ZNF416, AR, ATF7, ZNF549, LZTFL1, ZNF573, ZNF775, CREB3L2, ZNF248, SCX, ZSWIM1, ZFX, ZNF197, GLI2, ZNF3, ZNF829, EPAS1, ZNF333, MXD3, BAZ2B, HMGA1, ZNF699, ZNF506, CBL, HSF5, ZNF587, ZNF823, ZNF442, NFX1, NOTCH1, ZNF346, USF1, BUD31, ZNF576, ZMYND12, ZNF561, ZNF768, ZNF572, ZKSCAN4, HSF2, HEY1, GLIS3, ZSCAN21, FLI1, MORC3, ZNF555, CREBRF, ZNF700, SMARCA4, ZNF570, ZNF695, DENND4A, ZNF518B, ZNF185, ZNF71, EBF1, FOSL1, RERE, CEBPG, ZNF182, NFKB1, STAT5B, ZDHHC8, ZNF629, FOXJ2, HDGF, TRAFD1, ZNF502, TCF21, LITAF, E4F1, HES1, SALL1, MAFB, MESP1, ZFP41, ZNF513, TCF3, ZBTB2, CTBP2, FOXC1, ZKSCAN7, ZFHX2, HMG20A, MMP14, PRDM1, HOXB6, ZDHHC24, E2F8, MAZ, ZNF579, MSS51, ZNF304, ESRRG, ZKSCAN5, ZNF704, TCF7L2, LHX8, FOXL1, NR4A2, TFEB, AHR, ZNF287, ZNF165, CREB5, WT1, FOXF1, ZSWIM6, ZDHHC2, ZFP2, KLF9, ZBTB20, CC2D1A, THRA, CIRSR, TFDP1, NR1D2, ZNF148, PATZ1, ZC3H13, ZNF473, DNMT3B, ZNF12, ZFYVE9, TBX19, ZNF680, SPEN, ZNF384, ZNF79, ILF2, ZNF200, SUPT4H1, KDM5B, LMO2, CREBZF, ZNF514, ZNF543, KMT2A, ZNF813, ZNF780B, SARNP, ZNF652, VDR, FOXJ1, LZTR1, SMAD7, ZNF774, MIER1, TSC22D2, ZNF507, ZBTB45, ZNF230, ZNHIT2, GLI3, ZNF836, ZNF574, ZNF497, KRABD4, NRF1, TP63, FOXO4, PPARD, ZNF765, ZNF75A, ATOH8, CEBPZ, TGIF1, ZHX3, XBP1, ZNF17, ZNF623, ZFP36L2, RARB, IFI16, ZNF517, NFATC3, LMO1, MTA3, ZNF667, JAZF1, RFX2, LYL1, ZKSCAN1, E2F5, ZNF630, PBX1, BATF2, ZNF606, PROX1, PHF1, ZCCHC7, HELZ, ZNF285, ZMYND11, HIF1A, ZFP30, ZKSCAN2, ZSCAN30, PURA, BHLHE40, ZXDA, STAT6, ATF6, ASH1L, RFXAP, ZNF727, HOXB5, ZSCAN32, ZNF677, ZNF483, ZNF451, JDP2, PRDM10, ZNF43, NPAS2, ZSCAN1, ELF1, DMRTB1, SCAND3, NFAT5, ZNF728, ZC3HAV1L, ZNF90, ZNF837, HOXB7, NFIA, TRIM22, NOTCH2, CTCF, ZNF362, ECSIT, EMX2, NR5A1, ZNF101, ZNF91, ZNF136, ZBTB33, SNAPC4, RARA, FOXO3, MBD1, HLX, ZNF766, ZDHHC9, ZDHHC15, PTTG1, TWIST2, MTA2, ZNF614, TAF2, ZNF565, ZBTB40, RBL1, ZNF257, TAF4B, NFE2L2, ZNF557, TEAD4, DNMT3A, ZNF236, KDM5A, CASZ1, CERS5, ZNF563, IRF9, ZNF484, ZDHHC16, SOX12, ZDHHC13, TAF5L, ETS1, MECP2, PREB, JUNB, RBCK1, ZNF625, DMAP1, ZRSR2, ZXDC, ZCWPW2, MAEL, ZFC3H1, ZFP28, ZNF550, MLXIP, GTF2IRD1, STAT2, ZNF490, APP, GMEB1, ZNF140, WIZ, BNC1, IRF8, PRDM4, ZMYND15, ZNF621, ZSCAN22, ZNF441, ETV2, NFXL1, ZNF226, VEZF1, ZNF205, ZDHHC19, ZNF397, DRAP1, ZNF540, KLF11, NR2C1, SRF, YBX3, ZNF544, ZBTB16, ZNF283, ILF3, ATF1, TWIST1, ZNF619, ZNF558, SOHLH2, ZNF529, ZNF546, ZNF622, EDF1, MGA, ZMYM6, ZNF740, ZNF786, TFAP4, KLF12, ZNF317, ZNF160, RUNX2, GAS7, ZNF84, SMAD3, ZC3H18, ZNF697, FOXD2, ZNF562, SUPT6H, ZNF394, ZNF706, NKRF, KAT7, ZNF596, ZBED1, ZSCAN10, ZNF804A, TBL1XR1, ZSCAN2, CTNNB1, ZBTB48, ZNF658, NR2F6, HEYL, ZBTB35, ZC3H7A, CUX2, ZNF665, TCF23, ZNF282, ID1, PRDM15, ZCCHC12, HES5, PHF2, SMAD6, ZNF595, ZNF493, SCMH1, SOX2, ZBTB37, ZNF227, HCLS1, ZNF839, FOXC2, PSMC3IP, ZNF175, CXXC1, MTA1, ZNHIT3, ZNF597, ZNF430, ZNF568, ZFAND5, NR1H3, ZNF639, AFF1, MEF2A, HMGA2, ZSWIM7, ZNF26, ZMYM5, UHRF1, CGGBP1, MLX, POU5F1, YEATS4, ZNF548, SP4, ZNF25, ZCCHC10, TRIM27, ZBTB49, PBX4, TFDP2, TBX3, ZNF385C, ZNF121, ZSCAN26, GFI1, ADNP2, BATF3, ZNF831, ZNF684, SP140, MRRF, ZC3H15, VPS72, IRF3, ZMYM1, ZNF300, ZNF777, MORC4, MYCL, ZDHHC17, ZNF20, RELA, ZNF354B, GZF1, TCF4, HINFP, ZNF726, ZNF428, MEOX1, CITED1, HSF1, ZC3H11A, ZNF431, ZNF134, MAFG, ZFYVE26, GBX1, CREBL2, TBX6, NANOG, ESR2, TCF12, ZNF648, CHAMP1, ZRANB2, ZC3HC1, PHB1, GABPA, ZNF354C, BAZ1A, ZNF607, ZNF329, ATF2, BBX, ZNF491, ZNF471, CDKN2A, ZNF496, TAF1B, RFXANK, ZNF141, TAF10, EBF4, ZMIZ2, EBF3, RFX3, ZNF420, ZNF320, ZNF155, RORB, ZDHHC6, CNOT7, ZNF81, MAX, MYBL2, TAF6, ZNF429, ZFP1, STAT3, VAV1, ZSCAN31, SOX15, POU2F1, ZNF358, ZNF500, NFKB2, ZNF276, ZNF385B, ZC3H12C, ZNF273, ZNF599, ZNF440, ZNF100, ZNF609, ZCCHC2, ZFYVE21, HOXB3, CBFB, ZFP64, ZC3H14, DZIP3, RCAN1, ZNF284, ZFAND6, ZNF302, TBX1, LHX6, ZFAND3, MTF1, ZNF696, FOXP2, NKX3-1, ZNF215, ZNF518A, BNC2, ZSCAN4, NR3C1, SPI1, ZNF212, MITF, ZNF219, ZNF830, BATF, HLF, AHCTF1, ZNF644, CSRNP1, EN2, ZNF791, ZDHHC4, ZNF527, BCL6, ZNF45, SMAD2, ZBTB11, MYC, EHF, ZBTB17, MYPOP, ZFYVE1, FOXL2, ELK4, ZNF417, SP3, NAT14, ZNF485, PPARA, MAFF, ZNF875, ZCCHC14, MED1, ZNF510, RNF6, ZNF343, ASCL2, ZNF385A, ZNF844, ZBTB10, ZNF410, ZNF701, RFX5, ZNF655, ZNF521, POU2F2, MZF1, ZNF512, ZNF468, ZNF419, IRF7, ZNF391, PBX3, ZZEF1, ELK1, ZFP69, KLF5, ZBTB26, ZMYND10, BACH2, NSD2, ZNF7, ZNF785, CHD5, ZNF76, WNT5A, GATA2, NFYC, RARG, ZBTB12, ENO1, LHX4, ZNF33A, ZNF93, ZNF610, TFAP2A, ZNF862, HES4, THOC1, TOP2A, ZC3H3, ZMYND8, PHTF2, TEAD3, EWSR1, ZNF211, ZNF24, NPAS3, ZNF678, ZFAND2A, ZNF846, FEZF2, BPTF, ZDHHC18, SOX13, STAT4, ZCCHC9, ZNF274, IKZF1, ZFAND1, HLTF, ZNF414, E2F3, ZFHX3, TBP, IFT57, BMAL2, ZNF692, HOXA5, RBPJ, FOXP3, RXRB, ZNF322, ELF4, BTAF1, ETV1, ZC3H7B, CAPN15, NCOR1, ZNF385D, ERF, ZNF554, ZNF366, PRDM16, E2F2, ZNF688, SATB1, ZNF277, TBX21, ZNF281, CARHSP1, ZNF14, SP2, ZNF800, ZNF681, ZNF526, NR5A2, ZSCAN5A, TCF20, SCML2, PHF21A, ZNF296, E2F1, ZNF106, GATA4, PRRX1, GPBP1L1, BCL11B, ETV4, ZMIZ1, TCF19, HIF3A, ZNF782, ZNF254, ZNF469, ZNF154, RC3H1, BRD8, VSX1, PAXBP1, ZBTB8A, TBPL2, ZNF773, NPAS1, ZFAND2B, NFIB, ZNF99, ZCWPW1, RPL7, ZNF2, ZNF567, KLF14, ZNF703, GPBP1, ZFP37, HDAC2, ZNF180, KDM3A, NOLC1, MORC2, ZNF408, ZC3H6, ZNF263, ATF6B, SNAPC2, ZNF763, THAP7, TARDBP, ZNF189, ZFP82, ZNF124, CRTC2, ZNF461, RBL2, HMBOX1, RELB, CERS4, CLOCK, FOXN2, ZNF780A, ZCCHC3, ZBTB43, ZNF708, NOTCH3, ZEB1, ZDHHC23, PCGF6, TEAD2, KMT2B, ZNF784, ZNF653, ZNF585B, ZNF664, BCL11A, NOCT, CNOT8, GATA6, GLMP, BAZ2A, NR2C2, TSC22D4, HNRNPAB, RHOXF1, ZNF789, ZNF316, FOXD3, FUBP1, CAMTA1, ZNF214, ZNF569, ZNF443, TFAP2E, ZNF594, NFE2L1, ZNF571, TCF7L1, ZFPM2, GTF2H3, TAF5, ZCCHC8, ZNF841, SOX4, ZNF415, KLF10, ZNF559, SOHLH1, ZNF611, PBX2, ETV3, ZNF552, ZHX2, RNF4, TBX2, KLF3, PGBD1, CREB1, PRDM5, ZIM2, ZSWIM5, SLC30A9, L3MBTL1, ZMAT2, ZBTB25, ZDHHC12, ZGLP1, PKNOX2, ETV6, ZNF264, HOPX, MEF2C, RRN3, ZBTB39, ZNF564, ZNF37A, ZFP62, ZSCAN23, ZBTB7C, ZMAT1, EMX1, ZNF566, SOX18, CERS2, ZFP90, FUBP3, ZNF174, ZNF83, SALL4, ZMYM4, SMAD4
Column: Table_1.xlsx-Viper_Result-Unnamed_0
Caption: The original contributions presented in the study are included in the article/ **Supplementary Material**  Click here for additional data file

Genes (60): TNFRSF18, BTN3A1, IL2RA, IDO1, TNFRSF9, ICOSLG, VSIR, TLR4, CD40, IFNG, ITGB2, VEGFA, TNF, CD27, CD28, CD70, IL4, CCL5, TNFSF9, VTCN1, IL13, IFNA1, KIR2DL3, KIR2DL1, SLAMF7, LAG3, CD276, ICAM1, HMGB1, TIGIT, IL1A, CD274, PDCD1, ARG1, ADORA2A, PRF1, TGFB1, GZMA, ICOS, IL1B, VEGFB, CTLA4, HAVCR2, EDNRB, ENTPD1, BTN3A2, IL2, TNFRSF4, CXCL10, TNFRSF14, CX3CL1, BTLA, CD80, CXCL9, SELP, IL12A, IL10, CD40LG, TNFSF4, IFNA2
Column: Table_1.xlsx-ImmuneCheckPoint_Genes-GENE
Caption: The original contributions presented in the study are included in the article/ **Supplementary Material**  Click here for additional data file

Genes (840): TPSAB1, RPSA2, KRT7, MT-ND6, SOCS1, ICAM5, SLITRK3, KCNMB1, PKP2, IL1R1, PLXNB3, MTHFD2, CXCL10, CFB, AGTR1, NR4A3, FAM222A, CXCL2, MAMDC2, CYP4B1, TMEM119, GATA4, RAMP1, SLC6A6, IFI30, CD34, C4BPB, BTG2, DOC2A, RGS16, ADAM33, OMD, TRNP1, THY1, THBD, KRT18, H2BC5, KCNE4, SLC18A2, GSTM1, CA10, AIF1L, HLA-DOB, UPK3B, TINAGL1, THBS1, PIANP, SEZ6L2, IFI27, HSPH1, ANGPTL5, SVEP1, GATA5, MSLN, DUSP26, PENK, RSPO1, CPA3, AVPI1, LAMP5, MT-ND1, LXN, SUSD2, SLCO4A1, ELL2, CYSLTR2, PRL, GPR20, LAMB1, HOXC9, TNFSF14, C4B, AMHR2, MS4A6A, KLK6, CLDN5, MT-ATP6, HBA2, BRS3, RERGL, KRT8, ADAM12, KLF10, GLI1, RGS2, SIGLEC16, ALDH1A2, PLA2G5, HTR1E, ASB2, RASL11A, ADAMTSL2, GIMAP4, APOA1, IGF1, STAR, HRCT1, PDE4D, PGAP1, BMP6, XPNPEP2, BCHE, PI15, PCP4, HOXA4, SLC22A31, MCAM, IL33, LCN6, ZNF331, PAGE4, F13A1, CD53, CTRB1, RHOXF1, GADD45G, MIA, CDH5, GSTA1, SPRR2F, CLPS, SPOCK1, CCN2, SULT4A1, CSF3, MS4A4A, HLA-DRB5, GP2, MT-ND4L, C2CD4B, SAMD11, H2AC8, KIF5C, MS4A7, PYGM, PEG3, ENPP6, TSPAN8, HOXA11, ADAMTS16, KRT1, MUC7, CD22, NAMPT, SQLE, ID1, CIMAP1B, CHGB, TYMP, AGT, CDHR1, ITGB2, C5AR1, ITGA7, WDR86, SCGB3A1, DHCR24, PRR16, AHRR, CELA3A, PRM2, FHL5, NOTCH3, LRRC10B, CSPG4, EPCIP, NR1H4, CD36, RNASE2, SLC1A3, CALB2, SAA1, IGFBP1, NIBAN1, NRK, AQP3, MMP11, ZCCHC12, H2AC7, CNR1, ADRA2C, ANGPTL4, FOXL2, CRIPTO, PRPS2, LAMA1, LCN12, RAMP3, PRR5L, HSPA6, NXPH2, GREM2, ACTA2, SLCO2B1, GPR183, CYBB, CFI, IGL, RUNX1, SORBS1, CES1, VSNL1, NEFM, RARRES1, ADCYAP1R1, RAB3A, DPT, HLA-DMB, ANGPT4, AQP1, MT-ND5, APOL4, ACTA1, H1-2, CCL21, GRB14, RNASE6, FRZB, AURKA, CCN1, COL24A1, MB, LYPD3, CXCL1, GPX3, MT1A, LGI2, PTGDS, PTGER2, FBLN2, MARCO, ECRG4, GATA2, ALOX15B, SERTM1, SCG2, RNF152, PRM1, H2BC18, PLAC9, ARG2, MYOCD, EGFL7, CELA3B, TNFAIP2, C6, CILP2, TWIST1, CPB1, KLF2, SOCS3, DLK1, PAMR1, ADGRG4, RPRM, CPA1, HSPB1, GPC3, CCL19, P2RX1, KRT6A, CSF1R, MT-CYB, PTP4A3, HLA-DQA1, SELP, CTRB2, FABP4, BNC1, SPOCK2, ACTC1, DUSP5, SORT1, HOMER1, HSD17B6, PRG4, GPM6A, LPAR3, VEGFD, NPIPB15, COLEC11, MFSD2A, B3GNT7, JUNB, PARM1, ZNF385B, GJA4, NKD2, PGC, HES1, SERPINA5, KCNA5, VCAN, LYZ, SOD3, NDP, ADAMTS15, HBD, CA4, SLC7A5, NEDD9, WFDC1, PPM1H, C12orf75, PSAT1, DNAJB1, RASL11B, GJA5, SPOCK3, MPZL2, TM7SF2, CDH19, HOPX, CPXM1, EDN3, SPEG, FGG, HAND2, ERAP2, LYVE1, CYP4F12, MGP, GPR4, CLEC3B, C1QB, NGFR, HLA-DPA1, EMP1, ATP1B3, NEXN, PDLIM1, SFRP4, FCGR3A, SEMA3C, HIF3A, HES4, PTGS2, MRC1, ITGA11, BGN, PADI6, SELE, SOX18, KRT13, H3C4, SPNS2, TMEM132C, CHRDL1, NPTX2, SLPI, FBXL22, CLEC4M, SCARA5, SAP25, HMOX1, PWWP3B, RHOBTB2, ATP1A2, SPP1, LPL, SPRY1, ITIH3, PNMT, NR1D1, VEGFA, PROK1, HOXC10, USP2, FADS2, CELF5, KCNK3, TFPI2, MMRN1, LAPTM5, TNFRSF12A, SEMA3F, HSPA1A, RASD1, CCBE1, SOX17, CORO6, PLIN5, PRAG1, AOC3, EBF2, CDK15, H2BC21, NUPR2, MEGF6, MLLT11, NTRK3, KLF9, SCUBE1, RASL12, INHA, SRPX, HOXD10, LIF, SYT6, CPNE5, FNDC1, MLPH, IL4R, RGCC, APLNR, IGFBP6, C7, PTN, CXCR4, ESAM, APOE, DES, S100A8, WNK4, RSPO3, GIMAP7, REG1A, CCL18, S100A12, ITLN1, L1CAM, HSD11B2, COL2A1, SCG5, RGL3, PNLIP, ID3, SERPINE1, AREG, FGFR2, C11orf96, CXCL8, CCL26, FOXC2, RBKS, NRGN, MYH11, CRYAB, GUCY1A1, TENT5B, GATD3, CTXN1, PHYHIP, CYP1B1, GNG4, JPH2, DUSP8, F3, DPYSL4, BCL3, SERPINA3, INHBB, PRMT9, S100B, CFD, SDC3, HSD11B1, EPN3, ENPP2, TSPAN15, MAT1A, TMEM100, LCP1, TTLL7, VWF, GPR34, GTF2A1L, DUSP1, PLN, ALDH1L1, PRRX2, GDPD3, CREM, H4C5, DDIT4, C1QC, PECAM1, HRC, GALNT15, STEAP4, NPPA, EFNB2, LUM, CYGB, CCND2, CYYR1, TIMP4, DHRS2, IL6, ATF3, REN, IGSF9B, LIMS2, INMT, TIPARP, KCNT1, ECSCR, ANPEP, PGF, ADM, EDN1, AVPR1A, IER3, CCL14, APOC1, HBA1, TYROBP, C2, FGL2, S100A9, CDH4, ECEL1, SGCA, PDGFA, SOX4, FGFR4, ITGA8, CLUL1, FAM107A, PRUNE2, NSG1, PRAME, NR4A1, CPXM2, POSTN, CASQ2, CD14, GGT5, HEYL, CHRDL2, STAB1, EFNB3, MFAP5, C3, GPR17, FOS, PDK4, SLIT3, CCL2, MAG, MYOC, GATM, CRYGD, TFRC, FZD10, FOLR2, GABRE, STC1, STON1-GTF2A1L, OLFML2B, H2AC6, HK3, CREB3L1, SEMA3G, ZFP36, ADAMTS9, NPIPA5, SLC16A12, LGI4, ABO, CXCL14, TSPAN2, C1QA, GADD45B, TOB1, PCK1, SLC27A6, COLEC12, NPPC, HLA-DQB1, TNNT3, FNDC10, FJX1, HOXA3, LAMA5, TUBB3, FOXS1, SIK1, MMP19, GEM, CLDN1, TNNI3, TRIB1, TBX1, TBC1D3L, CD163, PLAT, CSRP2, PLA2G2A, LIPF, CYP11A1, NPY1R, A2M, WFIKKN2, HLA-DRB1, EPAS1, TRH, SIGLEC11, SFRP2, LILRB5, EFNA5, CCNA2, MPEG1, EMILIN3, ACKR1, ALOX5, HSPA1B, HP, APOLD1, DKK1, MT2A, SPI1, FPR1, HOXB2, GIMAP8, KCNK2, CADM3, HLA-DRA, CRLF1, NCOR2, SUSD5, CXCL12, CCL5, SMOC1, ID4, FMO2, SLC11A1, REM1, RGS11, SLCO2A1, PPP1R1B, CTHRC1, GPIHBP1, GDF15, IFI44L, TUBB2A, REG1B, CMKLR1, TNC, TGM2, MT-ATP8, ADAMTS4, ZFAND5, ACE2, SSTR3, CEMIP, NNMT, CHL1, CD93, MXRA5, PHLDA1, ACVRL1, CHI3L1, CD68, ASIP, ARRDC3, CTH, COL4A1, C3AR1, MCHR1, MEOX2, CLIC6, STAC2, TRABD2A, MT-ND4, JCHAIN, HBEGF, IGF2BP2, NALCN, HLA-DQA2, LOC102724971, DNASE1L2, USP6, KLHDC8A, SPRR3, RPS26, ADH1B, KIT, TMEM221, CH25H, ASTN1, PTCH2, ALDH1A3, PYCR1, ZBTB16, NEFH, ITGB4, CD69, INSIG1, SYPL2, ADGRL4, HMCN2, THNSL2, SIGLEC1, EDNRB, MUSTN1, ALOX5AP, MT3, LEFTY1, NR4A2, MYL2, S1PR1, FOXL2NB, EGR2, TOX, TAGLN, MAL, TFF3, LGR6, LONRF2, PRSS1, MEOX1, IGF2, CCN4, DLL4, LEFTY2, TBX2, LCN10, CYP17A1, MICAL2, CYP19A1, SGK1, PLA2G1B, CRIP1, DGKG, PSD, SRGN, ADCY4, REEP1, SPACDR, FST, ANO4, TIE1, CAMK1G, A4GALT, CCL23, SST, SEMA6A, RGS1, MEDAG, BHLHE40, GREB1, SYNM, LMO3, ENO2, SLC2A3, PI16, CX3CL1, DUSP6, ENC1, S1PR3, C16orf89, PLAU, NRN1, SFTPB, HILPDA, HAS1, ICAM1, WIF1, H1-4, FOSB, VSIG4, FN1, RHBG, HSPB8, AIF1, SORCS3, TXLNB, SPAG4, RASGRP2, SERPINE2, MLXIPL, MT1M, LRRC32, ANO1, STARD4, CNTFR, DEPP1, CKM, MGST1, NICOL1, FCER1G, NPNT, HPGD, CD83, PLVAP, ACTG2, TGFBI, GFRA1, VWC2, MT-CO1, MT1X, MAFF, CBARP, S100A4, EGR1, AMH, ANGPTL1, IL32, TIMP3, C4A, TPSB2, PDZRN4, EGR3, FCN3, INSL3, CNN1, LRRC4, LDLR, EDIL3, FOSL1, SLC47A1, MIDN, TES, CILP, HOXA5, DUSP2, CLEC14A, KRT4, SEMA6B, GH1, FKBP5, WNT4, HBB, ISG15, PDE2A, TCEAL6, IGFBP3, FCGBP, PRSS2, PDE10A, LDB3, PTGIR, CRISPLD2, SPON2, ASPN, WFDC2, CBLN4, DPP4, PLP1
Column: Table_1.xlsx-Gene_Trait_Significance-Genes
Caption: The original contributions presented in the study are included in the article/ **Supplementary Material**  Click here for additional data file

Paper: PMC9329525
